Gene lists read by software from the paper's tables and supplementary files (Rummagene). Names were converted to human gene symbols, whatever the organism studied; row order is not kept.

Genes (923): AAK1, ABCF1, ACAP1, ACAP2, ACLY, ACSS2, ACTB, ACTBL2, ACTC1, ACTG2, ACTL6A, ACTN1, ACTN4, ACTR2, ACTR3, ADAMTSL4, ADD1, AEBP1, AGO2, AGR2, AGRN, AHCY, AHCYL1, AHNAK, AHSA1, AIP, AK3, AKAP12, ALB, ALDOA, ALDOB, ALDOC, ALOX15, ALYREF, ANGPTL2, ANKRD13A, ANKS1A, ANP32A, ANP32E, ANTXR1, ANXA1, ANXA11, ANXA2, ANXA6, ANXA7, AOC1, AP2A2, AP2B1, AP3B1, AP3D1, AP3M1, APBB1IP, API5, APOA1, APOA4, APOE, APPL1, ARCN1, ARF4, ARF6, ARHGAP25, ARHGAP45, ARHGDIA, ARHGEF2, ARL8B, ARPC1A, ARPC1B, ARPC2, ARPC3, ARPC4, ARPC5, ARPC5L, ASPN, ASRGL1, ATP5MF, ATP5MG, ATP5MK, ATP7A, ATXN2L, BAG2, BAG3, BANF1, BCL2L15, BDH2, BGN, BICD1, BIN2, BLOC1S6, BRD4, BTF3, BUB3, C1QA, C1QB, C2CD5, C3, C4A, CAB39, CACYBP, CAD, CALD1, CALM3, CALR, CAMK2A, CAMK2G, CAPG, CAPN1, CAPN2, CAPNS1, CAPRIN1, CAPZA1, CAPZA2, CAPZB, CARHSP1, CARM1, CASP1, CASP3, CASP7, CAV1, CAVIN1, CBL, CC2D1A, CCAR1, CCAR2, CCT3, CCT4, CCT7, CCT8, CD2AP, CD55, CDNF, CFH, CFL1, CHCHD2, CHD3, CHERP, CHGA, CHMP4A, CHMP4B, CIAPIN1, CILP, CILP2, CKAP5, CLIC1, CLINT1, CLTC, CLU, CNN1, CNN2, CNN3, CNOT1, CNOT9, CNP, COASY, COG1, COL12A1, COL14A1, COL15A1, COL18A1, COL1A1, COL21A1, COL3A1, COL4A1, COL4A2, COL4A5, COL4A6, COL5A1, COL5A2, COL6A1, COL6A2, COL6A3, COL6A5, COL6A6, COL7A1, COPA, COPB1, COPS2, COPS3, CORO1B, COX6B1, COXFA4, CP, CPNE1, CPNE3, CPT2, CRIP2, CRK, CRKL, CRP, CRYAB, CSK, CSNK1A1, CSRP1, CSTB, CTBP1, CTBP2, CTNNA1, CTNNA2, CTNNB1, CTNND1, CTRC, CTTN, DARS1, DAZAP1, DBNL, DCLK1, DCN, DCXR, DDX1, DDX17, DDX19B, DDX39B, DDX3X, DDX42, DDX5, DDX53, DDX6, DEK, DES, DHRS4, DHX15, DHX9, DMD, DNAJA1, DNAJB1, DNAJC8, DNM1, DNM2, DOK2, DPT, DPY30, DPYSL2, DPYSL3, DR1, DRAP1, DSP, DSTN, DTD2, DUT, DYNC1H1, DYNLL2, ECM1, EDF1, EEF1A1, EEF1D, EEF1G, EEF2, EFEMP1, EGFL7, EHD1, EHD2, EHD4, EIF2S1, EIF2S2, EIF2S3, EIF3A, EIF3B, EIF3L, EIF4A1, EIF4A2, EIF4E, EIF4G1, EIF4G2, EIF5A, EIF6, ELAVL1, ELN, ELOB, EMID1, EMILIN1, EMILIN2, EMILIN3, EPB41L2, EPS8L2, EPX, ERH, ERP44, ESYT1, ETF1, EVC2, EVL, EWSR1, EZR, FAABTP, FABP6, FAM120A, FASN, FBLL1, FBLN1, FBLN2, FBLN5, FBN1, FBN2, FERMT2, FERMT3, FETUB, FGA, FGB, FGD4, FGG, FGL2, FHIP2A, FHL1, FKBP4, FLNA, FLNC, FLRT1, FMO1, FMOD, FN1, FNDC1, FRY, FUBP1, FUCA1, FUS, G3BP1, G6PD, GALE, GAPDH, GC, GCN1, GFPT1, GIGYF2, GIMAP4, GLO1, GLRX3, GNAS, GNB4, GORASP2, GOT2, GPC6, GPX1, GPX2, GPX3, GPX4, GRAP2, GREM1, GRIPAP1, GRK1, GSDMB, GSDMD, GSN, GSR, GSTA1, GTF2A1, GTF2F1, GTF2F2, GUCY1A1, H1-3, H1-4, H2BC11, H3-3A, HADHA, HADHB, HAPLN1, HBB, HCLS1, HDGF, HEATR5B, HERC2, HK3, HMCN2, HMGB1, HNRNPA0, HNRNPA1, HNRNPA2B1, HNRNPA3, HNRNPAB, HNRNPC, HNRNPD, HNRNPDL, HNRNPF, HNRNPH1, HNRNPH3, HNRNPK, HNRNPL, HNRNPM, HNRNPR, HNRNPU, HNRNPUL1, HNRNPUL2, HOOK3, HRG, HSD17B10, HSD17B11, HSP90AA1, HSP90AB1, HSP90B1, HSPA12B, HSPA1B, HSPA4, HSPA8, HSPA9, HSPB1, HSPB6, HSPE1, HSPG2, HSPH1, HUWE1, ICMT, IDH2, IGBP1, IL16, ILK, INPP4A, INPP5D, IQGAP1, IQGAP2, IRF4, ISYNA1, ITGA7, ITGB1, ITIH1, ITIH2, ITIH4, ITIH5, ITLN2, JCHAIN, JPH2, JUP, KANK2, KBTBD11, KCNAB2, KCTD12, KHDRBS1, KHNYN, KHSRP, KIF5B, KIFAP3, KLC4, KPNA1, KRT1, KRT10, KRT14, KRT2, KRT20, KRT71, KRT79, KRT8, KRT9, LAD1, LAMA3, LAMA4, LAMB1, LAMB2, LAMB3, LAMC1, LAMC2, LANCL1, LARP4, LASP1, LCP1, LCP2, LDHA, LGALS1, LGALS2, LGALS3, LGALS4, LGALS9, LIMA1, LIMS1, LMNA, LMOD1, LOXL1, LPP, LRRC17, LRRC47, LRRK2, LSM14A, LSM2, LSM3, LSM8, LSP1, LTBP1, LTBP2, LTBP4, LUC7L2, LUM, LYST, MACROH2A1, MAGOH, MAP4, MAPKAPK2, MAPRE1, MAT2A, MATR3, MBNL1, MCM3, MCOLN2, MCRIP1, MDH2, MFAP2, MFAP4, MFAP5, MICALL2, MMRN2, MPP1, MT-ND1, MUC2, MVP, MYADM, MYH10, MYH11, MYH14, MYH9, MYL12A, MYL4, MYL6, MYL6B, MYL9, MYLK, MYO1C, MYO9A, NACA, NAGK, NANS, NAP1L1, NCF1, NCF2, NCOA5, NECAP2, NFKB1, NHERF1, NID1, NID2, NONO, NPM1, NPM3, NPNT, NSF, NSFL1C, NT5C2, NUB1, NUCLEOLIN, NUDC, NUDT21, NUDT3, NUMA1, OGFR, OGN, OLA1, OLFM4, OLFML1, OLFML3, OTUB1, OXSR1, P4HB, PABPC1, PABPC4, PAFAH1B1, PAFAH1B2, PAFAH1B3, PAK2, PALLD, PAPLN, PAPSS1, PAPSS2, PARD3, PARP1, PARVA, PAX3, PCBP1, PCBP2, PCOLCE, PDAP1, PDCD5, PDCD6, PDCD6IP, PDGFA, PDIA4, PDIA6, PDLIM1, PDLIM2, PDLIM3, PDLIM4, PDLIM5, PDLIM7, PDXDC1, PEA15, PFDN1, PFDN2, PFDN4, PFKP, PGAM1, PGM5, PHB1, PI3, PICALM, PIP4K2A, PIP4K2C, PKM, PLCG2, PLD3, PLEC, PLG, PML, PODN, POSTN, PPIA, PPIB, PPM1F, PPME1, PPP1CA, PPP1CB, PPP1CC, PPP1R12B, PPP1R1B, PPP1R7, PRDX1, PRDX2, PRDX4, PRDX6, PRELP, PRKACA, PRKAR2B, PRKCD, PRP4K, PRXL2A, PSMC3, PSMC5, PSMC6, PSMD9, PSPC1, PTBP1, PTGES3, PTGIR, PTK2, PTMA, PTPN2, PTPN6, PTX3, PUF60, PURA, PURB, PXN, PYCR3, PYGB, PYGL, PYGM, QRICH1, QSOX1, RAB10, RAB2A, RAC2, RACK1, RAD23B, RAN, RAP1B, RASAL3, RASSF2, RBBP4, RBM14, RBM38, RBM39, RBMX, RBPMS, RCC2, RCN1, REG4, RELA, RETN, RGS10, RHOG, ROCK1, ROCK2, RPL10A, RPL11, RPL12, RPL13, RPL13A, RPL14, RPL15, RPL18, RPL18A, RPL19, RPL21, RPL23, RPL23A, RPL24, RPL27, RPL27A, RPL28, RPL3, RPL30, RPL35A, RPL38, RPL4, RPL5, RPL6, RPL7, RPL7A, RPLP0, RPRD1B, RPS11, RPS13, RPS15A, RPS16, RPS17, RPS18, RPS19, RPS2, RPS24, RPS25, RPS3, RPS3A, RPS4X, RPS5, RPS6, RPS6KA1, RPS6KA3, RPS6KB1, RPS7, RPS8, RPS9, RPSA, RRBP1, RRM1, RSU1, RTRAF, RUVBL1, S100A11, S100A4, SAMHD1, SAR1A, SAR1B, SCN2A, SCYL1, SDCBP, SDSL, SEC13, SEC23A, SEC23B, SEC23IP, SEC24A, SEC24C, SEC24D, SEC31A, SELENBP1, SEPTIN1, SEPTIN10, SEPTIN11, SEPTIN2, SEPTIN4, SEPTIN6, SEPTIN7, SEPTIN8, SEPTIN9, SERPINC1, SERPIND1, SERPINF1, SERPINF2, SERPINH1, SET, SF3B1, SF3B3, SFPQ, SFXN3, SGCD, SGSM2, SGTA, SH3GL1, SH3GLB1, SH3GLB2, SH3KBP1, SIN3A, SLC25A11, SLC25A12, SLC25A4, SLC25A5, SLC25A6, SLC34A2, SLMAP, SMAP1, SMAP2, SMARCE1, SMTN, SND1, SNRNP40, SNRNP70, SNRPA, SNRPB, SNRPC, SNRPD1, SNRPD2, SNRPD3, SNRPE, SNRPG, SNTB2, SNU13, SNX1, SNX17, SNX2, SNX27, SNX5, SNX6, SNX9, SOD3, SORBS1, SORBS2, SPR, SPTAN1, SQOR, SRI, SRP68, SRPX, SRPX2, SRSF1, SRSF10, SRSF3, SRSF5, SRSF7, SSB, ST13, STAM2, STAT1, STAT3, STAT6, STK10, STK11IP, STOM, STXBP2, STXBP3, SUB1, SUGT1, SUMO2, SUN1, SUN2, SUPT4H1, SWAP70, SYK, SYN2, SYNCRIP, SYNM, SYNPO2, TAGLN, TAGLN2, TAOK3, TARDBP, TAX1BP3, TCP1, TES, TGFB1I1, TGFBI, TGM2, TGM3, THBS3, THBS4, THEMIS2, THNSL2, THY1, TIA1, TINAG, TINAGL1, TJP1, TKT, TLN1, TLN2, TNC, TNS1, TNXB, TOLLIP, TOM1, TOP2B, TPD52, TPD52L2, TPM1, TPM2, TPM3, TPM4, TPPP, TPPP3, TRIM25, TRIP6, TUBA1A, TUBA1B, TUBA4A, TUBB, TUBB4A, TUBB4B, TUBB6, TUFM, TWF1, TWF2, U2AF1, U2AF2, UBA1, UBA5, UBA52, UBAP2L, UBE2I, UBE2L3, UBE2M, UBQLN1, UBXN6, UPF1, UQCR10, USO1, USP31, UTRN, VASP, VCAN, VCL, VCP, VDAC2, VIM, VPS33B, VPS35, VPS4B, VTN, VWA1, WAS, WASF2, WNT2B, YAP1, YKT6, YWHAB, YWHAG, YWHAH, YWHAQ, YWHAZ, ZAP70, ZBTB20, ZNF207, ZYX
Column: 41467_2022_29279_MOESM3_ESM.xlsx-Protein_list_4-Gene_Name
Caption: Dataset 1

Genes (495): ACLY, ACSF2, ACSF3, ACSM2B, ACTA2, ACTB, ACTBL2, ACTC1, ACTG1, ACTG2, ACTN1, ACTN2, ACTN4, AGR2, AGRN, AHNAK, AKR1A1, ALB, ALDOA, ALDOB, ALDOC, ALYREF, ANP32A, ANP32E, ANXA1, ANXA10, ANXA11, ANXA2, ANXA4, ANXA5, AOC1, APOA1, APOA4, APOC3, APP, ARF5, ARHGDIA, ARPC1B, ARPC4, ASPN, ATP5F1A, ATP5F1B, ATP5MF, ATP5MG, ATP5PO, BAG2, BDH2, BGN, BHMT, BPI, BUD31, C3, C4A, CACYBP, CALD1, CALM2, CALR, CAMK2G, CAMTA1, CAPG, CARHSP1, CASP3, CAV1, CAVIN1, CAVIN3, CCAR2, CCL25, CD59, CFL1, CHGA, CHMP4B, CKAP4, CKB, CLEC3B, CLIC1, CLTC, CNN1, CNN2, CNN3, COL12A1, COL14A1, COL15A1, COL18A1, COL1A1, COL1A2, COL3A1, COL4A2, COL4A6, COL5A2, COL6A2, COL6A3, COL6A5, COL6A6, COL7A1, COMT, COPG1, CORO1C, COX6B1, COXFA4, CPNE3, CRYAB, CSRP1, CTNND1, CTTN, CYCS, CZIB, DBNL, DCBLD2, DCLK1, DCN, DDX17, DDX39B, DDX3Y, DDX6, DES, DHRS4, DHX9, DLAT, DMD, DNAJB5, DNM3, DPT, DPYSL2, DPYSL3, DRAP1, DSTN, DYNC1H1, ECM1, EEF1A1, EEF1D, EEF1G, EEF2, EFEMP1, EFHD2, EHD2, EIF3A, EIF3L, EIF4A2, EIF5A, EIF6, ELN, EMID1, EMILIN1, EMILIN2, EPX, ERH, ESYT1, EVL, EWSR1, FAS, FASN, FBLN1, FBLN5, FBN1, FBN2, FBXO30, FERMT2, FETUB, FGA, FGB, FGG, FGL2, FHL1, FLNA, FLNB, FLNC, FLRT1, FMOD, FN1, FUS, G6PD, GALK1, GAPDH, GBP1, GC, GFPT1, GHRL, GOT2, GPX1, GPX3, GRK1, GSDMD, GSN, GSTA1, H1-10, H1-3, H1-4, H2AC12, H2AC20, H2BC11, H3-3A, HADHA, HADHB, HBB, HMCN2, HMGB1, HMGB2, HMGCL, HNRNPA1, HNRNPA2B1, HNRNPAB, HNRNPC, HNRNPD, HNRNPF, HNRNPH1, HNRNPH3, HNRNPK, HNRNPM, HNRNPR, HNRNPU, HP1BP3, HRG, HS1BP3, HSD17B10, HSP90AA1, HSP90AB1, HSPA1B, HSPA4, HSPA8, HSPB1, HSPB6, HSPE1, HSPG2, HTT, IDH2, IGBP1, ILK, IQGAP1, ITGB1, ITIH1, ITIH2, JCHAIN, KANK2, KATNA1, KCTD16, KRT14, KRT18, KRT75, KRT8, LAMA3, LAMA4, LAMA5, LAMB1, LAMB2, LAMB3, LAMC1, LAMC2, LASP1, LCP1, LCT, LDHB, LGALS1, LGALS2, LGALS3, LGALS4, LMNA, LMOD1, LOX, LOXL1, LPP, LTBP4, LUM, LYST, LYZ, MACROH2A1, MAP4, MAPRE1, MATR3, MDH2, MFAP2, MFAP4, MFAP5, MPIG6B, MPP1, MPZ, MUC6, MVP, MYBBP1A, MYH10, MYH11, MYH14, MYH9, MYL1, MYL6, MYL9, MYLK, MYO1C, NAB2, NAP1L1, NID1, NID2, NLE1, NPM1, NPM3, NPNT, NSFL1C, NT5C2, NUCLEOLIN, NUDC, NUMA1, OGN, OLFML1, OSTF1, OTUB1, PABPC1, PALLD, PARVA, PCBP1, PCBP2, PCOLCE, PDCD5, PDCD6, PDIA3, PDIA4, PDLIM1, PDLIM3, PDLIM4, PDLIM7, PFKM, PFN1, PFN2, PGAM1, PGK1, PI3, PICALM, PKM, PLAC9, PLD3, PLEC, PLG, POSTN, PPIA, PPIB, PPP1CC, PPP1R1B, PPP1R35, PRDX1, PRDX2, PRDX4, PRELP, PRP4K, PTBP1, PTGES3, PTMA, PYGB, PYGM, RAB10, RAB1B, RAB44, RAC2, RACK1, RAD23B, RAP1A, RBAK, RBMXL1, RCN1, RETN, RILPL1, RPL11, RPL12, RPL13A, RPL14, RPL17-C18orf32, RPL18, RPL18A, RPL21, RPL22, RPL23, RPL23A, RPL24, RPL27, RPL27A, RPL3, RPL30, RPL32, RPL4, RPL6, RPL7, RPL7A, RPL8, RPLP0, RPLP2, RPN1, RPS10, RPS11, RPS12, RPS13, RPS14, RPS16, RPS17, RPS18, RPS19, RPS2, RPS20, RPS26, RPS28, RPS3, RPS4X, RPS5, RPS6, RPS7, RPS8, RPS9, RPSA, RRAS, RSU1, S100A10, S100A11, SAR1B, SCN2A, SEC24A, SEC31A, SEPTIN11, SEPTIN7, SERPIND1, SERPINF1, SERPINH1, SET, SFPQ, SGTA, SH3BGRL, SH3GLB1, SH3GLB2, SLC25A1, SLC25A3, SLC25A4, SLC25A6, SMTN, SNRPD3, SORBS1, SORBS2, SPTAN1, SPTBN1, SQOR, SRPX, SRSF1, SRSF3, SRSF7, STAT1, SUB1, SUCLG1, SUCLG2, SUGT1, SULT1E1, SYNM, SYNPO2, TAGLN, TAGLN2, TARDBP, TES, TFF2, TGFB1I1, TGFBI, TGM2, TINAG, TINAGL1, TLN1, TMPO, TNC, TNS1, TNXB, TPD52, TPM1, TPM2, TPM3, TPM4, TPPP3, TSLIG1, TUBA1A, TUBA1B, TUBA4A, TUBB, TUBB2B, TUBB4B, TUBB6, TUFM, TXN, VASP, VCAN, VCL, VCP, VDAC2, VIM, VPS35, VPS4B, VWA1, XPO1, YWHAB, YWHAE, YWHAG, YWHAH, YWHAQ, YWHAZ, ZER1, ZYX
Column: 41467_2022_29279_MOESM3_ESM.xlsx-Protein_list_5-Gene_Name
Caption: Dataset 1

Genes (252): ACLY, ACTB, ACTC1, ACTG1, ACTG2, ACTN1, ACTN4, AGR2, AHNAK, AK3, ALDOA, ALDOC, ANP32A, ANXA1, ANXA2, APOA1, ARHGDIA, ASPN, ATP5F1A, ATP5MK, ATP5PO, BGN, C4A, CALD1, CALM2, CAMK2D, CAMK2G, CAV1, CAVIN1, CD59, CFL1, CHIA, CNN1, CNN2, COASY, COL12A1, COL14A1, COL15A1, COL18A1, COL1A1, COL1A2, COL3A1, COL4A2, COL4A5, COL4A6, COL5A2, COL6A2, COL6A3, COL6A5, COMP, CORO1C, COX6B1, COXFA4, CRYAB, CSRP1, CTNNB1, CTTN, CYCS, DCLK1, DCN, DDX39B, DES, DHRS4, DMD, DPT, DPYSL2, DPYSL3, DYNC1H1, ECH1, ECM1, EEF1A1, EEF1G, EEF2, EFEMP1, EFHD2, EHD2, ELN, EMILIN1, EPX, ERH, ERP44, EZR, FBLN1, FBLN5, FBN1, FBN2, FGA, FGB, FGG, FHL1, FLNA, FLNC, FMOD, FN1, FUS, GAPDH, GC, GHRL, GOT2, GSN, GSR, H1-3, H1-4, H2AC12, H2AC20, H3-3A, HADHA, HBB, HNRNPA1, HNRNPA2B1, HNRNPA3, HNRNPD, HNRNPH1, HNRNPK, HNRNPU, HSD17B10, HSPA1B, HSPA9, HSPB1, HSPB6, HSPE1, HSPG2, HTT, IDH2, ILK, ITGB1, ITIH1, KRT14, KRT8, LAMA4, LAMA5, LAMB2, LAMC1, LIMS2, LMNA, LMOD1, LOX, LOXL1, LPP, LRRC17, LTBP1, LTBP4, LUM, LYZ, MAPRE1, MDH2, MFAP2, MFAP4, MSN, MYADM, MYH11, MYH9, MYL1, MYL6, MYL9, MYLK, MYO1C, NID1, NID2, NPNT, OCRL, OGN, PALLD, PARVA, PCBP1, PCBP2, PDCD6IP, PDLIM3, PDLIM5, PDLIM7, PGC, PKM, PLEC, PLG, PLIN4, POSTN, PPIA, PPIB, PRELP, PTBP1, PYGB, RAP1A, RPL11, RPL13A, RPL14, RPL18, RPL19, RPL23, RPL3, RPL31, RPL4, RPL6, RPL7A, RPL9, RPLP0, RPS2, RPS3, RPS3A, RPS7, RPS8, RPSA, S100A11, S100A6, SEC23B, SEC24D, SEC31A, SEPTIN7, SERPINF1, SERPINH1, SET, SFPQ, SLC25A3, SLC25A4, SLC25A6, SMTN, SORBS1, SORBS2, STAT1, SYNM, SYNPO2, TAGLN, TAGLN2, TEKT2, TGFB1I1, TGFBI, TGM2, TINAGL1, TLN1, TMEM43, TNC, TNS1, TNXB, TPM1, TPM2, TPM3, TPM4, TPPP3, TUBA1A, TUBB, TUBB2B, TUBB4B, TUBB6, TUFM, VCL, VDAC2, VIM, VPS35, VWA1, YWHAE, YWHAZ, ZER1, ZYX
Column: 41467_2022_29279_MOESM3_ESM.xlsx-Protein_list_6-Gene_Name
Caption: Dataset 1

Genes (347): ACADM, ACLY, ACTA2, ACTB, ACTN1, ACTN4, AGR2, AHNAK, ALB, ANKRD42, ANP32A, ANP32E, ANXA1, ANXA2, AOC1, APOA1, APOA4, ARHGAP32, ARHGDIA, ASPN, BAIAP2L2, BGN, BRWD3, BTK, BUB3, C3, C4A, CALD1, CALM2, CAPG, CASP1, CCAR1, CFL1, CKB, CLU, CNN1, CNN2, COASY, COL12A1, COL14A1, COL15A1, COL18A1, COL1A1, COL1A2, COL3A1, COL4A2, COL4A5, COL4A6, COL5A2, COL6A2, COL6A3, COL6A5, COL6A6, COL7A1, CSRP1, CSTF2T, CTTN, DAZAP1, DBNL, DCN, DDX17, DDX39B, DDX3X, DDX5, DDX6, DES, DPT, DPYSL2, DPYSL3, DUT, ECM1, EDF1, EEF1A1, EEF2, EFEMP1, EFHD2, EHD2, EIF4A2, EIF4G1, EIF4G2, EIF4H, EIF5A2, EIF6, ELN, EMILIN1, EMILIN2, EPX, ERC2, ERH, EWSR1, FAS, FBLN1, FBLN5, FBN1, FBN2, FGA, FGB, FGG, FGL2, FHL1, FLNA, FLNC, FLRT1, FN1, FUBP1, FUS, G6PD, GAPDH, GBP1, GC, GIMAP4, GLRX3, GPX1, GRK2, GSDMB, GSDMD, GSTA1, GTF2A1, H1-10, H1-3, H1-4, H2AC12, H2AC20, H3-3A, HBB, HERC2, HMGB1, HNRNPA1, HNRNPA2B1, HNRNPA3, HNRNPAB, HNRNPC, HNRNPD, HNRNPDL, HNRNPF, HNRNPH1, HNRNPH3, HNRNPK, HNRNPM, HNRNPU, HRG, HSP90AA1, HSPA1B, HSPA6, HSPA8, HSPA9, HSPB1, HSPB6, HSPE1, HSPG2, HTT, ITIH1, ITIH2, ITIH3, ITIH4, ITLN2, KHDRBS1, KHSRP, KRT10, KRT14, KRT8, LAMA4, LAMA5, LAMB1, LAMB2, LAMC1, LCP1, LGALS1, LGALS2, LGALS3, LGALS4, LGALS9, LMNA, LMOD1, LOXL1, LPP, LRRC17, LSM14A, LTBP1, LTBP4, LUM, LYST, LYZ, MACF1, MACROH2A1, MAPRE1, MATR3, MCM3, MFAP2, MFAP4, MFAP5, MYH11, MYH9, MYL6, MYL9, MYLK, NFYC, NID1, NID2, NPM1, NPM3, NUCKS1, NUCLEOLIN, NUDC, NUP210, OGN, OLA1, OLFM4, OLFML1, OTUB1, PABPC1, PALLD, PARVA, PCBP1, PCBP2, PDCD5, PDCD6IP, PDLIM1, PDLIM2, PDLIM3, PDLIM5, PDLIM7, PI3, PICALM, PKM, PLD3, PLEC, PLG, POLR2B, POSTN, PPIA, PPIB, PPP1CB, PPP1R1B, PRDX1, PRDX2, PRDX4, PRELP, PTBP1, PTGES3, PTMA, PYGB, RAB1B, RACK1, RAN, RBM14, RBMXL1, RETN, RPL11, RPL12, RPL13, RPL13A, RPL14, RPL15, RPL18, RPL18A, RPL19, RPL23, RPL23A, RPL27A, RPL3, RPL30, RPL31, RPL35, RPL4, RPL6, RPL7, RPL7A, RPL8, RPL9, RPLP0, RPS10, RPS11, RPS16, RPS18, RPS19, RPS2, RPS24, RPS28, RPS3, RPS3A, RPS5, RPS6, RPS7, RPS8, RPSA, RSU1, S100A11, SCN2A, SDC1, SEC23B, SEC31A, SEPTIN7, SERPINH1, SET, SFPQ, SH3GLB1, SLC25A6, SNRNP70, SNRPD3, SORBS1, SORBS2, SPAG5, SRSF7, ST13, STAT1, STXBP3, SUMO2, SYNM, TAGLN, TAGLN2, TARDBP, TGFB1I1, TGFBI, TGM2, TINAGL1, TLN1, TNC, TNS1, TNXB, TPD52, TPM1, TPM2, TPM3, TPM4, TPPP3, TRAPPC6B, TUBA1A, TUBA4A, TUBB, TUBB4B, UMPS, VASP, VCAN, VCL, VIM, VWA1, WAS, YWHAB, YWHAE, YWHAG, YWHAH, YWHAQ, YWHAZ, ZER1, ZNF207, ZYX
Column: 41467_2022_29279_MOESM3_ESM.xlsx-Protein_list_7-Gene_Name
Caption: Dataset 1

Paper: PMC8967832 (part 2 of 2)
